Gene lists read by software from the paper's tables and supplementary files (Rummagene). Names were converted to human gene symbols, whatever the organism studied; row order is not kept.

Genes (54): DLC1, OIT3, MMP16, RARG, MTHFD1L, SCN5A, IRAK2, ABCA4, VCL, GRK5, NLRP3, PODN, PARP1, SLCO4C1, FBN2, SLC9A3, BCAT1, NOX4, EVC, SERPINA1, MMP10, MMP9, ATF1, HGF, NRG3, PDE4B, IRS2, INPP5D, SSBP2, GAS7, HDAC7, SOCS3, IGFBP3, NFATC2, BCL2, NOS1AP, SLC8A2, TERF1, PPARA, TFPI, CDIN1, IL15, ARNT, BPI, HTR6, DMPK, ADGRV1, CDK6, CA9, PLG, PDSS2, MSRA, PCSK6, SDC2
Column: Table_8.XLSX-Supplementary_Table_8-Unnamed_1
Caption: in two cohorts and for the remaining 76 SNPs in three to seven cohorts (**Supplementary Table 8**)  Click here for additional data file

Genes (63): GRK5, LSP1, VCAM1, MMP10, CA9, VCL, SERPINA1, PDE4B, DLC1, SLC9A3, PPARA, SSBP2, MMP9, BCAT1, DMPK, SLCO4C1, PTGES, BPI, C3, PCSK6, MSRA, GAS7, SLC8A2, NFATC2, TERF1, SOCS3, IRS2, CDIN1, HDAC7, RARG, ABCG1, ARNT, SHC1, GNAI2, NRG3, PODN, MTHFD1L, MMP16, IL15, ATF1, CDK6, NOS1AP, TFPI, OIT3, ADGRV1, NLRP3, ABCA4, INPP5D, NOX4, IRAK2, FBN2, HGF, APP, EVC, MTHFD1, BCL2, PDSS2, SDC2, PLG, SCN5A, IGFBP3, HTR6, PARP1
Column: Table_7.XLSX-Supplementary_Table_7-Unnamed_1; Table_5.XLSX-Supplementary_Table_5B-Unnamed_1; fgene-10-00433.nxml--Locusa
Caption: tests, p > 0.05/6 = 8.3 × 10−3 in at least one additional cohort (**Supplementary Table 7**)  Click here for additional data file

Genes (57): FBN1, BCL2, APAF1, FOXO1, LIPA, SLC4A1, IRS2, CYP2E1, CDKAL1, F5, FOSL2, BLM, NRM, HDAC7, CPT1A, COL5A2, CXCL12, RPS6KB1, MTTP, IRAK2, PKD2L1, TFRC, LMNA, MMP11, APOH, HDAC5, PCSK5, ESR1, OSBPL7, TRAK2, PYY, RAD9A, LMF1, NRG3, CYP39A1, SSUH2, SOX5, HCN4, MRPS18A, NOD2, ELP1, GATA4, HSCB, CSF2, TNFRSF10A, FDFT1, BRCA2, TEP1, IKBKB, FAF1, CYP19A1, APP, FOXP2, IL6, ABCC4, PLA2G4A, SYNGR2
Column: Table_4.XLSX-Supplementary_Table_4B-Unnamed_1; Table_4.XLSX-Supplementary_Table_4C-Unnamed_1; Table_4.XLSX-Supplementary_Table_4D-Unnamed_1
Caption: 176 novel pleiotropic SNPs (152 loci) with ppleio < pGW (Tables 3, 4 and **Supplementary Tables 4**)  Click here for additional data file

Genes (47): HMGCR, LIPC, ZNF512, SLC12A3, DOCK7, FTO, TOMM40, CRP, PCSK9, SH2B3, APOC3, TCF7L2, GCKR, ABCG8, LPL, TBL2, CERT1, LDLR, ABCA1, KNG1, MYH6, APOB, SLC12A4, PRKAG2, NCAN, MTNR1B, HFE, CETP, HNF4A, UMOD, APOA4, ILF3, CELSR2, GALNT2, PAFAH1B2, CAD, SMARCA4, LPA, FADS2, APOE, MYBPHL, BUD13, ZPR1, ATP2B1, HNF1A, RBKS, ABCB11
Column: Table_3.XLSX-Supplementary_Table_3B-Unnamed_1
Caption: univariate meta-analysis replicated 198 associations for 160 SNPs (68 loci) with p < pGW (**Supplementary Table 3**)  Click here for additional data file

Genes (46): CDK5, SQLE, FABP1, CACNA1C, DIABLO, ZFAND5, POLR2A, VLDLR, ESR1, ADGRV1, MMP16, DPP4, F5, NFKBIL1, MEIS1, F13A1, EPAS1, TGFBR2, MSH5, BNIP2, RYR2, FOXP1, MYBPHL, TBC1D1, TNFRSF1B, PLA2G5, GPR20, VHL, CDKN2A, PRKAG1, CPS1, LRP1, BCL2, MLXIPL, SLC34A2, BCAT1, HGF, GAS7, TGFBR3, SORCS1, BAX, NTS, EGFR, SIDT2, FABP2, NOTCH3
Column: Table_2.XLSX-Supplementary_Table_2B-Unnamed_1
Caption: than previously reported (55 loci; counts of loci exclude the MHC) (Table 2 and **Supplementary Table 2**)  Click here for additional data file

Genes (10): BCL2, APP, ADGRV1, NRM, NRG3, CYP39A1, COL5A2, APOH, TNFRSF10A, PTGES
Column: fgene-10-00433.nxml--Gene
Caption: 1 (Table 3 and Supplementary Table 4) and pathway 2 (Table 4 and Supplementary **Table 5**)  Selected novel pleiotropic genome-wide significant SNPsCOL5A2NRMCYP39A1TNFRSF10AAPOHBCL2ADGRV1PTGESNRG3APP

Paper: PMC6524409
